Paper: PMC12316815
Source: Rummagene, which extracts columns of genes from supplementary tables. Genes are given as human symbols even where the study used another organism, and not in the table's order.

Column: CAM4-14-e71117-s001.docx-2-Cytokine
Genes (7): CCL2, IFNG, IL13, IL15, IL17A, IL18, TNF
